Paper: PMC4057178
Source: Rummagene, which extracts columns of genes from supplementary tables. Genes are given as human symbols even where the study used another organism, and not in the table's order.

Column: pone.0098608.s001.docx-0-Locus
Caption: each locus for European case-control data from the literature [6], [7], [14]–[16], [29], [33]–[36] (**Table S1**)  Summary of the reported allele frequency and odds ratio in Europeans for the T2D SNPs investigated. (DOCX)  Click here for additional data file
Genes (32): NOTCH2 BCL11A KLF14 TCF7L2 DUSP9 PROX1 HNF1B CDKAL1 CDC123 PRC1 ZFAND6 HNF1A GCK SLC30A8 FTO GCKR IGF2BP2 WFS1 KCNJ11 ZBED3 DGKB ADCY5 THADA TSPAN8 HMGA2 MTNR1B JAZF1 ARAP1 IRS1 PPARG KCNQ1 TP53INP1
